Paper: PMC12733425
Gene lists read by software from the paper's tables and supplementary files (Rummagene). Names were converted to human gene symbols, whatever the organism studied; row order is not kept.

Column: ijms-26-12148.nxml-Table_2-Gene
Genes (25): CCL2, CCL20, CCL5, CSF2, CSF3, CXCL1, CXCL10, CXCL2, CXCL3, CXCL5, CXCL6, CXCL8, ICAM1, IL1A, IL6, MIF, PECAM1, PTX3, SELE, SELP, SNAI1, SNAI2, TWIST1, VCAM1, ZEB1
